Paper: PMC11525174
Gene lists read by software from the paper's tables and supplementary files (Rummagene). Names were converted to human gene symbols, whatever the organism studied; row order is not kept.

Column: 41563_2024_2027_MOESM1_ESM.pdf-10-Gene
Genes (13): CDH17, CDH6, BCAT1, DSP, KRT18, DSG3, DSG2, CDH1, KRT8, KRT7, DSC3, DSC2, CTNNA1
